Gene lists read by software from the paper's tables and supplementary files (Rummagene). Names were converted to human gene symbols, whatever the organism studied; row order is not kept.

Genes (11): AMDHD2 ASCC1 GET4 ATP6V1H MTERF3 USP39 ACOT9 PELO SLC35B3 COQ6 SLC35H1
Column: 12904_2021_Article_849.nxml--Factors
Caption: 0.79 for F1, from 0.58 to 0.78 for F2, from 0.56 to 0.84 for F**3**  Item Factor Loadings for the CFA on the Caregiver Inventory – Italian VersionCGI-1CGI-14CGI-19CGI-2CGI-6CGI-7CGI-8CGI-13CGI-18CGI-21CGI-3CGI-9CGI-11CGI-15CGI-16CGI-4CGI-5CGI-10CGI-12CGI-17CGI-20

Paper: PMC8529803
